Paper: PMC3769142
Source: Rummagene, which extracts columns of genes from supplementary tables. Genes are given as human symbols even where the study used another organism, and not in the table's order.

Column: cin-12-2013-175.nxml--Gene_name
Caption: THADA, TNFSF10, TNRC6B, ZBTB38, and ZNF652, which have been replicated in multiple independent studies (**Table 2**)  Genetic variants and genes associated with increased risk of developing prostate that have been replicated in multiple independent studiesBIKBMP5C2ORF43CASP3CNGB3CTBP2DAP2IPEEFSECEHBP1FGF10FOXP4FREM1GPRC6A/RFX6HERC2HNF1BITGA6JAZF1KLK15KLK3KLK5LMTK2LOC727677LOC729852MLPHMSMBMSR1NCOA4NKX3-1NSMCE2NUDT11PDLIM5RFX6SLC22A3SLC25A37TERTTET2THADATNFSF10TNRC6BZBTB38ZNF652
Genes (36): BIK BMP5 CASP3 CNGB3 CTBP2 EEFSEC EHBP1 FGF10 FOXP4 FREM1 HERC2 HNF1B ITGA6 JAZF1 KLK15 KLK3 KLK5 LMTK2 MLPH MSMB MSR1 NCOA4 NKX3-1 NSMCE2 NUDT11 PDLIM5 RFX6 SLC22A3 SLC25A37 TERT TET2 THADA TNFSF10 TNRC6B ZBTB38 ZNF652
